Gene lists read by software from the paper's tables and supplementary files (Rummagene). Names were converted to human gene symbols, whatever the organism studied; row order is not kept.

Genes (7): SOX2, RET, PIK3CA, TP53, PTEN, ERBB2, MAP3K4
Column: ijms-21-00022.nxml--Materials_and_Analyses

Paper: PMC6981899
